Paper: PMC4820104 (part 2 of 3)
Gene lists read by software from the paper's tables and supplementary files (Rummagene). Names were converted to human gene symbols, whatever the organism studied; row order is not kept.

Column: pone.0152929.s004.xlsx-Ranked_Interaction_List-Protein_2
Caption: by the ratio of their probabilities given the amino acid composition of the interface (**S2 File**)  PPI Rankings.(XLSX)  Click here for additional data file
Genes (2487): VAPA, ANK1, GSPT1, HNRNPL, CHMP4A, SNX7, TRAF1, NMT1, FGG, CARM1, SELL, PRSS3, LTF, FKBP1A, FMR1, BRCA1, CDK2, CREBBP, HSD17B10, PGK1, TTK, EGF, DPP4, SUMO1, FGFR1, DUSP29, PNRC2, ERAP2, EXOSC10, SENP1, NUP98, M6PR, ADA2, RBP2, TEAD1, BCAM, MARK2, PPP1CA, ITGB7, TFDP2, SOCS2, GLOD5, POU2AF1, OS9, NFRKB, PTPRN, TBC1D1, BTK, SDC4, TBL1X, IGF2, RBBP9, NADK, TRIM33, TULP1, CHP1, IL22, CUTA, ACAD11, AP3D1, CDC6, FECH, BECN1, KNG1, MAPK6, PACSIN1, IGF1, IHH, NR1H3, SDSL, CAPN9, RBSN, GFER, VPS4B, EIF4G1, CAPS, RPS14, TGFB1, MITD1, PARVA, SMG7, CD46, TFDP1, USP5, CFB, SH3GL2, JUP, RUSC1, PIGR, CTSZ, TSEN15, CPA4, BPTF, CD2, RAPH1, SRI, MRM2, TNFAIP3, GPC1, PNKP, SDCBP, COG4, DHX58, YWHAQ, ASH2L, SNAI1, PXN, NUP214, EDN1, C8A, CNOT1, MTMR2, FLT1, FBP2, SOD2, BCOR, GLRX5, POLR2G, BCHE, GLTP, PSMF1, ARL5A, STEAP3, FBXL3, APOBEC3F, ICAM1, FBXO4, TRMT10A, RPL6, NOD1, C1QA, PPP2CA, ACADSB, MYCBP, CALM1, BCL2L1, BRD4, PTP4A1, S100A11, PLA2G2A, LMNA, PTPN1, RAD23B, IMPDH2, PRKCI, PANK1, IL34, CUBN, CASP8, QPCT, CLIC4, NRG1, PITRM1, ERBB2, DCAF5, FGF1, NUDT10, RAP2A, PECR, CKS2, NUP43, MSN, PLCB3, MXD1, DDAH1, CASK, LIPF, HSD17B14, SPSB1, NSD3, ATG5, TCF3, ARSA, ITGAL, PUF60, DGKD, TREX2, HDAC7, GTF2A2, PGR, NCR3, TRAF2, SIRT3, NBEA, FLCN, HNRNPD, CBL, RORC, CASP9, MTR, BRD3, L1TD1, ATP2B4, NTS, GPD1L, CDCA8, RHOQ, NPM2, FABP2, ZC3H12A, FOLR2, TNFSF13B, CD207, MCM3AP, KYAT1, PPT1, GINS3, H3C14, CDK9, NPPA, UBE2D1, RAN, MAP3K14, MALT1, PLA2G7, RAB43, CHIA, GIP, TIA1, HSPA1A, VCPKMT, BCL2L2, KPNA2, KIF3B, GLRX3, PPIH, GLS2, SCML2, IL13RA1, S100A16, ALAD, CHMP5, MMAA, PKD2L1, AFDN, MAP3K10, SLAIN2, CYGB, RNF2, SYK, CNGA3, FUBP1, CHD1, PRDX1, BIRC6, SRF, XPC, RXRA, MIOX, PABPC1, HSPA6, MAPK1, PSMD7, CCL4L1, CCNB1, FCAR, CPA1, RUNX1, DTD1, NME4, JAK1, TDRD5, HMGCL, BIN1, NR5A2, PDCD6, DCTD, CANT1, NOTCH2, MMP2, CASP6, NR5A1, ALKBH2, BIN2, CFD, RAC1, PMS2, RRAGD, PHKG2, SUV39H1, S100A1, PIM2, IRF3, CARHSP1, CTSK, MAPK7, UNG, RAP1B, ADH1C, NFYA, STING1, SEPHS1, NTRK3, INHBA, PTPN23, SUB1, MPG, PRDM12, SKP2, ESRRG, MPP1, SEMA7A, VPS33A, ZHX1, CD55, CD86, FSHB, GGCT, FLNA, UBE2Q2, CYTH2, LIN28B, ERCC1, CAPZA1, NR1D1, CDA, EXO1, TGM3, NF2, LCN2, ROBO1, NOVA2, RUVBL2, BCL2L11, GJC1, DGUOK, SERPINA5, HSPA5, NXF1, TCERG1, CD3D, RIGI, PPBP, KRT14, DACH1, CD38, TIAM1, NCOA2, MAPK8IP1, FOS, GORASP2, C4BPA, ARFGEF1, GRB7, RSPO1, CAMP, CRYGD, CYTH1, LRRC4C, CNOT4, ARF6, SI, MMUT, PTGR1, OXCT1, UPP1, MGMT, BIRC7, RAB6B, UBA5, PRMT5, RAC2, ZMPSTE24, HDAC1, GUCA1C, NUP133, CAMK2G, E2F2, CYP46A1, SNX9, PRPF31, CASQ1, CENPS-CORT, RASL12, PRDX6, TNFRSF1B, S100A4, CYP3A4, MTHFD1, WWC1, CLEC4M, BKGD, BRD2, MTOR, PDLIM7, AKR1D1, U2AF2, NME3, CYP2A6, ATG16L1, MAPKAPK2, IDI1, NCF1, CHMP4C, DIRAS1, MMP9, TALDO1, ERH, TAB1, DCPS, CYP2E1, PAK5, POLG2, OSTF1, GMPS, TARBP1, IL2RB, MPO, DHFR, BLMH, SLAMF6, GOPC, TNFAIP6, GMPR2, IL17A, RAB1B, KCNK10, NUDT14, CDC42, HMGCS2, LCK, B2M, SENP8, HLA-DRA, S100A10, RAB7A, TNFRSF6B, LIF, RAB5B, EPOR, TERF2, SQSTM1, PAPSS1, UBE2W, OAT, B3GAT2, JMJD1C, SORL1, PNMT, MMP12, S100A7, GMDS, UPP2, RPLP1, CD84, GEMIN2, CMA1, H2BC12, HOMER3, DIRAS2, TGFBR1, NT5E, ECI1, AGA, STARD5, PTH, PF4, HK2, PDE2A, APAF1, MTERF4, S100A2, SFN, SERPIND1, DDC, TAL1, GP6, SIRT1, ERN1, UAP1, NPPC, KNL1, SNRPE, GHRHR, DARS1, UBA3, BPGM, COL3A1, CYP17A1, CUL4B, CRKL, TAPBP, AHCY, RARA, DLG1, ADGRB3, SNX33, KDM6B, DPEP1, IFNGR1, BCL2L10, CCS, MAGI1, NCAM1, NUDT21, MBTD1, PARVB, SRP14, TNFSF14, ITGB3, MCAT, PLEC, AKR7A2, ODC1, SH3GL3, PSIP1, PLN, THG1L, ASRGL1, RRAD, VPS4A, F11, TNPO1, SMYD2, LONP1, FGF2, FCN2, RIDA, MKI67, F11R, TK1, GIMAP7, CDK4, DUSP5, TRPV2, ERCC8, TBX5, CDKN2D, FARSB, MPST, TREM1, MET, SCAF8, ADCYAP1, IL4R, MSL3, CNOT7, PIK3R1, RBL1, MAP2K4, CEBPB, SOD1, LCP2, DLG4, HBB, RABIF, COL4A1, ACACA, ITPKA, GSN, ELAVL1, IL7, TNFRSF1A, STAT1, MARK3, TNC, RBM12, PABPC3, MAST3, AKT2, TRIM28, COL1A1, ICAM5, IL20RB, MAFA, FBXL5, ADH1B, PDK4, SYTL4, SF3B1, G6PD, CES1, HDAC4, YWHAZ, FGA, OTC, CCNT1, ALOX5, CGA, ETFB, USP4, DPY30, IMPA2, USF1, CA12, TRAPPC3, WAS, RCC1, KDM4C, XRCC5, ERBB3, CEP55, HARS1, SSB, RIN3, DEFA5, UBR5, MEN1, LILRB2, RAB2A, ESR2, GOLGA4, APOBEC3C, TERF1, PIP4K2B, RPS6KA5, FXN, PTPRO, GRM1, EIF3J, BRAF, PHF8, SUMO3, CYFIP1, CCL7, GALNS, PF4V1, LNX1, SIAH1, CDC34, PTEN, GLS, AIMP1, CAT, OXSR1, SETD7, PTBP1, UMPS, MYLIP, IVD, PPCS, OPRL1, IDH2, CDC26, TGFBR2, RPS21, PDK3, ADAM22, TPMT, PRPS1, SCP2, RANBP1, AKT3, CD81, CASP2, PEX14, HBP1, TNKS2, CYP11A1, TTBK1, BRDT, DCC, ACBD4, BTBD6, APPL2, H3-4, SMO, POR, NEK9, PRKACA, CBLC, PDE4D, MYH9, CTH, ACACB, KIF3C, USP15, NACC1, YWHAH, DCTN1, ACAA1, RNF31, PRDX5, ALB, CKMT2, CD40, GGA3, RNASE2, CALR, GMNN, CRABP2, FMN2, GNPNAT1, SMG5, GSTT2, NFYB, PSAP, HDDC2, PNLIPRP2, SPRY4, F7, RNASEH2A, PSAT1, EPHA1, PPARG, PDGFB, NLGN4X, PTPN13, ARNT, GRB14, PANK3, OTUD5, C11orf68, BMPR2, HMGCS1, HLA-DRB1, EP300, SNTB2, RNF103-CHMP3, KAT2A, TANK, BCR, PBRM1, HVCN1, EPHA8, ESD, FOXO3, PRC1, PPIC, TGS1, TRNT1, TTPA, PHF21A, RPS15, TBC1D22A, AIM2, TTN, CUL4A, SERPINB5, BTBD2, CACYBP, EPHX2, IL6ST, ILF3, GSTA2, TPK1, HCN4, KIF23, A2M, CLCN5, NCOR2, S100A3, NCK1, RAP1GAP, EEF1A2, IRAK4, CPTP, SFI1, SMAD4, ALDH4A1, DNAJB1, ARTN, QPRT, DDX20, AK1, GINS2, CDH1, RNASEH2C, KCNU1, FHOD1, ETV6, ACADM, MAPRE3, NR3C2, NMRK1, TNFSF4, RHPN2, RGS3, PTPRM, HS3ST3A1, MMAB, TRPV4, MSMB, USP21, UBR2, APCS, ARG2, ZG16B, KDM1B, ACOT13, REN, IL2RG, SULT1C3, MDC1, PPP1R8, KCNQ1, TYMP, GRIN1, TNFSF18, APEX1, EXOSC4, PRIM2, DCUN1D3, FABP7, IFNB1, EBF1, RAD23A, CFTR, PDGFA, MAD1L1, SMS, CXCL2, YOD1, MASP1, CNDP1, CADM3, CIC, STARD13, ANP32A, MEMO1, BNIP3, IL15, CDKN2C, PIK3CG, IL4, FCER2, DVL2, SOS1, VIL1, STK16, SREBF2, MAD2L2, ITSN1, GTF2H5, SLIT2, DOK5, ATAD2B, PYCR1, SLC9A1, SPON1, H2AZ1, SEC23A, STIP1, RASEF, FUS, HIP1, BAG6, MAT2B, TGFB3, AGR2, SULT1C4, SNAP25, DEFA1, ZDHHC17, S100A13, CTSL, CNTN1, VHL, LALBA, RB1, PROC, VTN, ARHGEF7, UXS1, RPS25, CDY2B, DMD, ACTN2, RABGAP1L, VIPR2, MPDZ, AURKA, PLXNC1, TP53BP2, UBE2I, OLR1, AGER, CAMTA1, APOH, STK24, RAP1A, PRPF8, DCXR, AGXT, SEPTIN7, MMP3, ATIC, PDXK, FCN3, AKR1B1, KEAP1, NCOA1, EPS15, TP53, S100A14, GSTA4, SNX17, VIM, ATP7A, PDE4A, CAPNS1, DBF4, ECH1, DOCK2, CCDC8, NECTIN1, TPSAB1, MEIS2, MAP2K5, CTNNA1, DPYSL5, HLA-DQB1, SH3KBP1, ACVR2B, ERP27, MAST4, CD2AP, NEDD4, ELANE, CFLAR, EMSY, GYPA, HNRNPAB, TNK2, CBX5, CD247, CALCRL, PRDX4, TOP2B, FIGNL1, HDC, GABARAPL1, KAT2B, BCL2, IDE, ITPK1, TFRC, HNRNPC, TPT1, PSPH, FABP1, IQGAP2, BCL2A1, ANG, SUPT4H1, MMP10, UBE2E2, MCL1, IL1RN, CRYBB3, GSTA1, JAK2, NAGA, RANBP3, KPNA1, PTPRN2, BIRC5, FOLR1, IL10, ZGPAT, PLG, PAK6, TIMP2, CRYBB1, EPHA7, HGFAC, DOK1, PHETA1, EYA2, CNOT9, RAF1, MICALL1, MYLK, BID, RANGAP1, METTL21A, ABL1, AKR7A3, DDX39B, INSR, LCMT1, ALKBH8, RHOA, SSBP1, GNB1, AXL, EPHA2, PPIA, HK1, POLD3, SPR, DLG2, KCNK4, ALOX5AP, FCHO2, ALDH7A1, B4GALT1, SHC1, HLA-G, RMI1, RPS3A, BANF1, FGF13, HSD17B11, IKBKG, CDK2AP2, ITGB2, BCAR1, ATF7IP, MX1, TPI1, SPARC, SUFU, PIK3C3, CEACAM5, POU2F1, PDHA1, OGT, BCL6, RHEB, PARP10, KCTD5, UBE2G2, NFATC2, IL17F, TLR1, RAD18, NDRG2, UBA2, ACTN3, HDAC2, RPS2, CCNA2, FGFR2, PKM, S100A12, KDM8, ZAP70, FARP1, CSF2RB, PYGL, OTUD1, CSF3, EPHB3, STAM2, CDKN1A, MMP1, MAST1, UBE2Q1, ME1, LIG4, AGR3, PRKCG, CD5, NAGK, EEA1, EIF4A3, CUL3, TAT, UPF1, EHMT2, ALDH2, VAT1L, PTPN9, GRK6, PTK2, RPS9, BMP3, IDUA, TRIM24, LDHB, B3GAT3, SEC24C, GNMT, RNF41, RPS6KB1, LGMN, RECQL5, CHI3L1, BCAR3, VCL, NAGS, RRM1, LIMS1, MYH7, RRM2B, GLO1, CHFR, RAB21, RAD52, SREBF1, PADI6, MKNK1, TXNRD1, NKTR, ANPEP, BHMT, GRIK2, SERPINC1, THEM4, CA2, RPS19, NECTIN4, C1QB, RAB5A, TNFSF15, PDE5A, NR4A1, PALS1, FTL, APLP1, IFIT2, RHOC, GPD1, HMOX1, CCL3, UBE2H, RAC3, SORD, TAF5, MAD2L1, THRB, UBE2C, ACADS, GM2A, RNH1, ACHE, NUP35, HNRNPK, RTF1, CNTF, MYLK4, ENO3, LYPLA1, CBLB, PHPT1, SDR39U1, YAP1, AP2B1, JAK3, RBP5, BTN3A1, DCAF8, SEC24A, FN1, PAFAH1B2, ATOX1, ITGB4, ME2, CD209, DNMT3A, MYO10, PLAUR, ARHGAP1, NTF4, SNX24, PTGDS, TLE1, ZHX2, PPP3CA, LDLR, MACROH2A1, EHMT1, GCC2, VAMP2, CST3, GRHPR, BRMS1, CRK, HLA-E, IGFBP1, BCORL1, TKT, DUSP26, EXOSC1, CRYM, PGF, GTF2B, CYP2D6, PLK1, ARHGEF25, MOCS2, SRC, NEDD4L, CYP2C19, GMEB1, PARP12, FGF10, HSD11B1, SMURF2, NDOR1, RARB, PAIP1, UBE2N, EIF4EBP2, PTGIS, CLIC1, EPS8L1, ARRB1, AP1G1, ATRX, FCN1, COMTD1, SMG6, AADAT, INPP5B, GPX1, MAOA, CSTB, TPRKB, ERCC4, PEX19, PDE10A, CRP, SATB1, NUDT1, GSTM1, WAPL, CXCL1, CKS1B, ALDOB, RPE, KHDRBS1, ANXA5, HSCB, MEPCE, ACOT7, PARD6A, PEPD, APP, CENPE, FADD, CENPA, TF, PTPN6, NPR3, SKIL, IPO13, KCNK1, SETMAR, ACP3, TOM1L1, RPS27A, RAD9A, MEF2A, DHRS4, LGALSL, CRMP1, GMFG, ANGPT2, LINGO1, EPHB4, PDLIM5, KARS1, ADPRS, DCP1A, BACH2, ACE, LGALS3, CUTC, ACAT1, PEG3, ECHDC3, RFX5, GSTO1, AGFG1, GSTA3, CBS, PAK1, NTF3, KDM4E, ATG4B, RPL4, ARF4, CD1D, PC, BTRC, RTN4IP1, PDE8A, ERAP1, SNX27, CBX2, LDLRAP1, GSR, EDC3, SULT1C2, TOB1, APBB1, TXN, ATXN1, NR0B2, CCL2, RPS6KA1, PRKAR2A, RASA1, UBE2D3, DUSP10, C1QBP, MIF, TFAM, AKR1C3, ANTXR1, HSP90AA1, CLINT1, SNRPD2, AIP, FLNC, FABP5, SULT2A1, RPS8, APC, SGTA, SYNE1, MERTK, FBXW7, MADCAM1, HSD17B1, EIF4E, CTSS, NR1I3, MSH6, AIMP2, SULT1E1, DEFB1, PTPRT, HTRA2, EME1, INSM1, PEBP1, GRIA2, RIPK1, RXRG, EIF4A1, DEFA3, BCAT2, DDIT4, XYLB, ANAPC7, CTSA, KLRC1, NF1, CD8A, GCA, NFAT5, IL10RB, SCLY, NCBP1, CA1, CLCNKA, PCNA, HMOX2, SIRT5, MICB, DPP6, CXCL12, MSL2, PKLR, TERF2IP, RNF43, KLHL11, PRL, CKMT1B, ANKRA2, FYN, NEBL, GUCY1B1, PPP2R1A, NLRX1, LHPP, ARHGAP15, SNRPB2, TSN, KMT2C, STK10, APOA2, ITPA, TNFRSF11B, HBE1, VCAM1, H3C1, PCID2, GSTM4, IFI16, ITGA1, DDB1, CDH23, ELK1, SDC1, CLIP1, STK3, OARD1, TAMALIN, CDNF, AHSP, PIK3CA, FBP1, MEP1B, NTRK2, CDYL, HMBS, PIM1, COX17, MSH2, OPTN, DLG3, HAGH, EDIL3, CERT1, CDKN1B, KDM4A, HMGCR, NFKB1, B4GALT7, GYG1, CAP1, SMAP2, TCAP, CD44, SPC25, DNMT1, KITLG, SF1, TUBA1B, IL21, NTNG2, ROR2, GCH1, KLHL2, TCN2, CLPP, SPOP, HNF4A, CHKB, PACSIN2, EXOSC5, GGA2, SACS, TYRO3, MAPK11, CASP7, PDE9A, PARP15, SNUPN, CRHR1, ERRFI1, HIBADH, RAD1, BDH2, PRKAR1B, NUTF2, DICER1, RALBP1, ERBIN, SYNE2, NISCH, AXIN1, UBE2K, PAIP2, TAF1, CAPN1, TLN1, CCL20, FGF20, AMY1A, LTBR, DAPK2, SERPINE2, PCSK9, UROS, PAPSS2, TARS1, GALM, IDH1, PPIF, SYT1, TYMS, VEGFA, STIM1, EPAS1, CACNA1S, CCL5, MGLL, NT5C, MAPK14, GSTM2, F13A1, CHMP1A, SLAMF1, C1S, CYP2R1, NECTIN2, RUVBL1, TP63, TIMP1, NCOR1, RUNX1T1, IL1R2, SRM, KLRG1, ARID3A, ELOC, RBX1, UFC1, LILRA2, CDY1B, BCAT1, MAP2K1, SEC13, KIF1A, IL17RA, KAT6A, IFIT1, MAP1LC3B, HLA-A, REV1, ACAD8, PARK7, SPHK1, PDCD10, CTDSPL, RGS7, SYN3, PRDM1, DDR1, TLR4, APOBEC3G, CTSB, RALA, ADSL, MMP8, DUT, DCAF6, RNASE4, PGLYRP4, KIF13B, CD4, HEG1, BRK1, PTPRZ1, ACAP1, UCK2, TARBP2, MLYCD, ALOX12, GMPR, CABP1, NME1, ARL2BP, GFPT1, MYOM1, FSHR, HBD, JMJD6, HSPA8, VRK1, P4HA1, H4C16, HNMT, PSPC1, PATL1, MMACHC, CADM1, PLA2G10, AHI1, DAXX, PEDS1-UBE2V1, HDGF, GPX8, IL33, CTDSP1, TJP1, NAA50, IMPA1, SNU13, REM1, SYNJ2BP, EXOSC7, CSTA, HPRT1, AP4M1, NR1H2, GGH, SETD1A, KLRD1, PHF12, SERPINB3, GNPDA1, IFNAR1, MYC, ALDOC, RND1, CBX3, AGO2, UHRF2, CHKA, PELI2, DNMT3L, MCEE, NME2, G3BP1, UTY, SKP1, PLCB2, GSTT1, ACOT2, OTULIN, ADH7, SRPK1, TRAPPC6B, EFNB2, U2AF1, NHERF4, FAF1, KDR, ARL6, LRRFIP1, HSPBP1, RNF146, PMP2, LDHA, YWHAB, GABARAP, PSME1, IKBKB, LRBA, NLRP3, PIN1, TXN2, MAPK10, CDK2AP1, F5, NNMT, SIRT6, MECR, HGS, TP53I3, GIPC2, VRK3, CLIC3, GRIN2A, DNMBP, NR1D2, DDX41, NLRP4, GTF2F2, HPGDS, ATXN2, PRKG1, RALGPS1, MRI1, GALNT2, FKBP5, PASK, FTH1, PCK1, ID3, ZNF24, USP8, ATF2, SULT1B1, DYNLRB1, HGF, EPHB2, MDM2, VAPB, GRB2, S100A8, PIWIL2, GIMAP2, PGAM5, GPCPD1, H2BC11, F9, BRPF3, SCO1, NUDC, CCL17, DBT, TNFRSF14, DPYSL2, PRLR, IDO1, CEP170, PTPN11, CSNK1D, ARG1, IGF1R, NANP, GUCY1A1, GSTP1, DAO, GAPDH, PTGR3, ADH1A, APOM, HCK, ADAM17, SPIN1, FCER1A, EBF3, CENPB, MGAM, FASN, ACOT4, DNM3, ABI2, TAX1BP3, ROCK1, STAMBP, EIF2AK2, SAMHD1, NAE1, ACTN4, DR1, CTLA4, AMT, RRM2, APBA1, COL2A1, SUMF2, SRP54, CRYAB, DDX18, XPO1, PDZK1, RNASE1, PCBP2, TLR10, ADH4, SENP2, YWHAG, BAK1, AOC3, NHEJ1, MAGOH, S100A9, PDLIM4, PPARGC1A, LY96, MRE11, NOS2, RNASEL, CAMK1, ITGB1, ABO, CYP2C9, HBZ, CYP11B2, SMN1, DYNLL2, SGO1, TACR1, MLF1, ZFYVE9, CDKL2, LGALS7, EMILIN1, CLEC2A, AGT, TNKS, KDM4D, GSTO2, ULBP3, SNRPF, IRS1, MAPRE1, GSTK1, NPM1, VPS25, RELA, PITPNA, CA13, CD74, BMX, UBAP1, NMNAT1, ECI2, RAB11FIP2, TNNI3, CYP2A13, VCP, USP7, TGFA, BAX, SETD1B, EPHA4, RASSF5, CRYL1, ATG4A, SNRPA, LAIR1, TJP2, IL1RAPL1, WDR5, TTR, CASP3, RPL24, YARS2, CCL14, CAMK1G, PARP14, CYB5R4, ACBD7, PPP2R5C, THAP4, ASF1A, TPSB2, HNF1A, BIRC2, SEPTIN3, ORM2, LRPAP1, TOPBP1, ADAM8, SFTPD, MSL1, KDM1A, PTRH2, PKN1, KMT5A, BACE2, SH2D1A, HRAS, ACY1, RXRB, AKR1C4, KPNB1, PAK4, GAPDHS, MZF1, GADD45G, CYTH3, FOLH1, DMC1, TRMT61B, MMP13, NCAM2, GIMAP1, CPSF4, NCF4, CYB5B, CLK3, NAT2, ATAT1, PHGDH, GBP1, ORC6, UGP2, GDA, DPP3, DAPK1, MEF2B, CUL5, RBBP6, RAB4A, S100A5, AIF1L, RPS23, DYRK1A, RND3, PTPRB, PLEK, CRYGS, PARN, RPRD1B, LARS1, PNPT1, FEN1, XRCC4, SAR1A, ETS1, CYP2B6, HHIP, GATA3, TP53BP1, AHCYL2, SNX1, HLA-DPB1, AK5, UEVLD, NUDT5, SNRPD1, CIB1, COMP, PEX5, HMGB1, GLUL, MASP2, PNP, DEFA6, DNMT3B, SNRPB, PVR, PTH1R, BMP6, CD3E, DCK, CSAD, DHX9, BROX, EIF4EBP1, HSPA9, RPL9, SERPINI1, CTDSP2, ITK, NSMCE3, PLAU, ATP6AP2, KMT2D, DAPK3, ERVFRD-1, KLC2, DMPK, SF3A3, JUN, CSNK2A1, DAAM1, HEY1, CYCS, ARHGDIA, HSD17B4, GUSB, FGF9, DHPS, SULT1A1, SND1, BARD1, TSG101, NQO1, L3MBTL1, KHK, PARP16, IFNAR2, NOS3, STK4, LRRC4, CASC3, TUBG1, COTL1, RNGTT, ARFIP2, CXADR, CSF2, P4HB, IFIH1, ARL1, MTAP, XDH, HLA-DRB3, CYP7A1, S100P, RBKS, LMAN1, CISD1, SPAST, LGALS1, CHD4, H3-3A, CD180, NGF, OCRL, APOA1, CBX8, BAIAP2, FANCM, HSDL2, HDAC8, KMT2B, CFHR1, HINT1, VEGFC, TPST2, RGS16, HAT1, SGF29, PTPA, NDEL1, IFNL1, SPTB, NACA, ARHGAP32, ALDH3A1, MAPK9, SEC24D, GFUS, GHR, PLK4, RAB6A, RPS24, EPO, RNF8, DECR1, ASMTL, FST, EPB41L3, TGM2, PFN2, HLA-DRB5, FDFT1, CAMK1D, NUDT6, CABIN1, GSK3B, FGB, HBG1, PRDX2, TYROBP, RGN, HNF1B, GEMIN7, MCTS1, GZMH, RPLP2, TRIM63, UBE4B, BOC, PTGES3, CXCL8, EIF4E2, RGS1, FAP, INPP5E, NUDT16, SHARPIN, RET, MVK, SIRPA, CXCL10, RPL23A, PRTFDC1, CTNNB1, HTT, NR1I2, DPYSL3, TRIM37, BST1, TDG, APRT, TASP1, CSK, SYMPK, KCND3, NR4A2, CUL1, B3GAT1, GDF5, SEMA4D, SAT2, PDCD4, FLT3LG, APOBEC2, LMO2, PTPN22, FKBP4, SERPINE1, RRP8, AKT1, NOG, TNFRSF4, KMT5B, VAV1, ERI1, TNFRSF10B, SMYD3, GINS4, SORBS1, RBPJ, NR2C2, MPHOSPH8, CA6, DEFB4B, ARHGEF1, NRP1, VRK2, TXNL4A, S100B, CREG1, PPIE, UTRN, IL7R, SMURF1, GLMN, L3MBTL2, RALGDS, ENO2, SPTA1, CASP1, CLASP1, LGALS2, DDX19B, LRP6, PDGFRB, IL22RA1, RANBP2, ACVR2A, GC, BRD1, ELAC1, CCL13, UBR1, PRNP, EIF4G2, RPA3, PGAM1, NEDD8, C1R, SUMO2, PLEKHB2, BST2, IL2, UGDH, DHRS11, BUB1, NQO2, DPF3, SMAD3, GGPS1, FLNB, TCF4, TNF, PTPN4, L3MBTL3, GNAI1, ACTB, CDON, EEF1E1, DSP, TXNL4B, SOD3, C5, IGF2BP1, PHF2, ADGRE2, TLR2, AHNAK, MARK1, RABEP1, CX3CL1, TOP2A, ALK, CBX1, RAB9A, ABL2, BMPR1A, SPON2, AR, AHCYL1, KIF11, STAR, BPIFA1, CEACAM1, HTRA1, GGA1, PTS, INCENP, RAB4B, RPL10, PGD, CAB39, PDE6D, CTPS2, CD79B, ARHGAP27, UCHL5, IL12B, ECT2, CARD19, GBA1, RPS3, DEFA4, KIT, CFI, PPARGC1B, IMPDH1, CDK6, TRAPPC6A, AMD1, ETV1, DLC1, VPS36, RIOX1, AOC1, RPGR, ASAP3, PLCG1, HPN, FSCN1, HTRA3, GRB10, HBA1, CALCOCO2, GAD1, XIAP, MAPKAP1, CXCR4, ESR1, GPI, SSH2, RACGAP1, GALE, ZNF174, GRM5, CISD2, SLC3A2, EXOSC8, CEP43, MCPH1, SNX3, GLYR1, LILRB1, ID2, ACOT11, HINT2, SPAG9, CSNK2B, CKB, WRNIP1, SAT1, FNTB, CBX6, GLA, FH, HFE, BACE1, RLN3, TIMM9, CSNK1E, TXNIP, ACSM2A, DUSP23, GFRA3, NGB, PTPRF, DBI, PPARA, PTPRG, GLUD1, PFN1, FRS2, HOXC9, HERC2, DLD, BRCA2, USH1G, NEK1, S100A6, PPARD, EIF2B1, LEPR, C3, SERPINA12, MAP3K5, MAPK12, TNRC6C, NGFR, FANCL, DARS2, ATL1, ECHS1, MDH2, AZGP1, KRAS, APPL1, PABPN1, IAPP, HJURP, PPP5C, PATJ, RAB11A, NMNAT3, SEPTIN6, KRIT1, CAMK2D, THBS1, DDX53, MAX, CTPS1, CDC42BPB, TRIO, TIGIT, CHEK2, PLXNB1, TEK, TES, BSG, HEXIM1, SH2B2, ANXA2, UBE2D2, DHH, ADAMTS1, ING4, KLK7, OBSL1, SET, CIAO2A, RECQL, COPS5, DRD3, BCKDHB, UCHL1, HADH, ZBTB17, LAMP3, FABP3, GINS1, SCN5A, TRAF6, SFTPC, BIRC3, RAB11FIP3, TRAPPC4, ANGPT1, DYNLL1, IL1B, MVD, VTA1, PRKCA, DDI1, POLK, OXSM, SCOC, GNAI3, POLI, DDX25, TAF13, SLC4A1AP, GRIK1, ERBB4, DNM1, PCBP1, SPTAN1, ACD, PDE3B, POLL, AUH, POFUT2, DUSP16, PYGO1, ACOT12, RPA1, DUSP15, LGALS8, CTDP1, ADAMTS4, TATDN3, PFKFB1, LIMK1, PDIA6, KMT2A, ADAT2, RASGRP1, CSF3R, IL6, UBE3A, NAMPT, PPIL2, SNRPG, TRAF4, GART, CD274, PRP4K, COL18A1, CFH, CHMP4B, KCNIP1, PPWD1, DCUN1D1, PSMG3, MORF4L1, VPREB1, PPP2R3A, HEXB, CHMP6, GJB2, CCDC91, RAB27B, CYLD, NOTCH1, ELMO1, CTNND1, PDIA3, PDE4B, LTC4S, WARS1, CYP1A1, PHF20, UNC119, EPB41, CSF1R, CYP2C8, EGFR, PDPK1, NEU2, EDA, IGHMBP2, VEGFB, LACTB2, ACVR1, HEBP2, NTRK1, CD69, CDK8, NFKB2, ARF1, UBE2S, E2F1, DCAF4, DIMT1, CDK5, DPP7, DCTN6, STK26, MDM4, SNCA, TNNT2, CSF1, DDX3X, SIRT2, LGALS9, UGT2B7, DECR2, FAHD1, SELP, HSD17B8, PDF, NR1H4, MLH1, RPS15A, IL5, COLQ, ENAH, ASPA, USP37, PUM1, TFF3, CTBP2, RNASE3, SEC14L2, HDDC3, NMRAL1, ADARB1, IL1R1, CBFB, TBK1, MBNL1, BACH1, PROZ, LYZ, PIP4K2A, GLB1, PRPSAP1, SMAD1, SPTBN1, GALK1, TP73, GRIP1, BMP2, HIF1A, FEV, BMAL1, MAPK8, MCM6, MAOB, ASL, RAMP2, THTPA, CD40LG, VWF, MLANA, TLR8, TAF12, RACK1, PARP1, CASKIN1, FGF8, ADH5, NUDT2, XCL1, CCM2, HSP90AB1, ESRRA, INS, VPS29, BRD9, GLP1R, PIP4K2C, PDCL2, LMNB1, GPHN, TDP1, AP2M1, UHRF1, RILP, STK11, TNNC1

Column: pone.0152929.s016.docx-0-ADAR
Caption: RNA-binding oncogene and 73 RNA-binding other genes supported by co-crystal structures in the PDB (**S11 Table**)  The list of 73 proteins that have at least one PDB structure co-complexed with RNA.(DOCX)  Click here for additional data file
Genes (9): DHX58, AGO2, DDX19B, CASC3, AGO1, CMTR1, CPSF6, RIGI, CELF1

Column: pone.0152929.s016.docx-0-DHX9
Genes (7): EIF4A3, ELAVL1, DICER1, ERI1, ELAVL4, HNRNPF, FMR1

Column: pone.0152929.s016.docx-0-IFIH1
Genes (8): LIN28A, NUDT21, IFIT5, NXF1, NOVA2, NOVA1, SNU13, IGHMBP2

Column: pone.0152929.s016.docx-0-OAS1
Genes (8): PHAX, PRPF31, PIWIL1, PABPC1, PTBP1, PUM1, PCBP2, PARN

Column: pone.0152929.s016.docx-0-PUM2
Genes (8): SEPSECS, QKI, RBMX, SF1, RNASEH1, RBFOX1, RBMY1A1, RNASEL

Column: pone.0152929.s016.docx-0-SLBP
Genes (8): SNRPA1, SNRPE, SNRPD2, SNRPB, SNRPD1, SNRPB2, SNRPD3, SNRPA

Column: pone.0152929.s016.docx-0-SNRPF
Genes (8): SNRPG, SRP54, SRP19, SRSF2, SRSF1, SRP14, SRP9, SRP68

Column: pone.0152929.s016.docx-0-SSB
Genes (8): WARS1, TRA2B, TARBP2, SUPV3L1, ZFP36L2, ZNF346, U2AF2, ZRANB2

Column: pone.0152929.s017.docx-0-SRSF2
Caption: of the genes, including the single oncogene, harbored mutations in their RNA binding region (**S12 Table**)  The list of 56 proteins that have nsSNVs in their RNA binding region.(DOCX)  Click here for additional data file
Genes (7): CELF1, NUDT21, DICER1, SNRPB, PHAX, SSB, RIGI

Column: pone.0152929.s017.docx-0-SNRPB2
Genes (7): U2AF2, SRP54, SNRPA, PUM2, SRP19, DDX19B, LIN28A

Column: pone.0152929.s017.docx-0-WARS
Genes (7): ERI1, PCBP2, SNU13, RNASEL, PTBP1, PABPC1, HNRNPF

Column: pone.0152929.s017.docx-0-AGO2
Genes (7): QKI, NXF1, SLBP, ZFP36L2, SF1, ZRANB2, PIWIL1

Column: pone.0152929.s017.docx-0-RBFOX1
Genes (7): AGO1, TRA2B, ADAR, IFIH1, CMTR1, SRSF1, SRP68

Column: pone.0152929.s017.docx-0-SNRPD2
Genes (7): ELAVL1, DHX58, SNRPE, EIF4A3, IFIT5, FMR1, IGHMBP2

Column: pone.0152929.s017.docx-0-ELAVL4
Genes (7): NOVA1, DHX9, PUM1, SEPSECS, PRPF31, OAS1, RBMX

Column: pone.0152929.s021.docx-0-ADAM17
Caption: if we include homo-oligomerization interactions that were not in our list of cancer genes (**S16 Table**)  282 Novel cancer genes.(DOCX)  Click here for additional data file
Genes (31): AURKB, BRK1, AXL, CALCRL, CCNA2, C3, CCNC, APAF1, APBA1, ARHGEF7, C1QA, APOH, CASP9, ARHGEF25, CABIN1, C1QB, APP, ARHGAP1, EMSY, AGXT, ARHGEF11, BAK1, ANGPT1, BCL2A1, CCL3, CALM1, C1QC, ARL1, CBX1, BMPR1A, ATXN2

Column: pone.0152929.s021.docx-0-CD74
Caption: if we include homo-oligomerization interactions that were not in our list of cancer genes (**S16 Table**)  282 Novel cancer genes.(DOCX)  Click here for additional data file
Genes (31): DCUN1D1, CDC37, DLAT, EIF4G1, ELMO1, DKK1, CR2, EHD1, CLIP1, COMMD3-BMI1, CDK8, CTSL, CDC16, CHMP4B, CDC26, CYFIP1, CNOT7, CHMP1A, CFB, CDC42, EEF1A2, CDK2, CUL1, DOCK2, CSTA, EFNA5, CLEC2A, EFNA2, CDT1, EFNB2, CNTN1

Column: pone.0152929.s021.docx-0-EPHA4
Caption: if we include homo-oligomerization interactions that were not in our list of cancer genes (**S16 Table**)  282 Novel cancer genes.(DOCX)  Click here for additional data file
Genes (31): GOLGA4, FN1, HLA-DRA, GAS6, H3C1, FGA, FYN, GUCY1A1, GMNN, GHR, GSTM2, GH1, EXOSC7, GDF5, GNAI1, HEXB, H2BC11, H2BC12, ETFA, FGFR1, FMN2, H2AC8, HEXA, GUCY1B1, EXOSC2, H2AX, FRS2, ETFB, GSTM3, GSPT1, FGB

Column: pone.0152929.s021.docx-0-HLA-DRB1
Caption: if we include homo-oligomerization interactions that were not in our list of cancer genes (**S16 Table**)  282 Novel cancer genes.(DOCX)  Click here for additional data file
Genes (31): INCENP, HLA-G, HLA-DRB5, HLA-E, ITGAX, IFNA2, ITSN1, IL22, IL33, HOXC9, IRS1, HNF4A, IL21R, IL1RAP, INSR, IL33R, IL4R, IL13RA1, IFNAR2, ITGB2, IL22RA2, IL5RA, IL5, IL21, INSL5, HSP90AA1, ITGB4, IL1R2, IDE, IL1B, ITGB3

Column: pone.0152929.s021.docx-0-JUN
Caption: if we include homo-oligomerization interactions that were not in our list of cancer genes (**S16 Table**)  282 Novel cancer genes.(DOCX)  Click here for additional data file
Genes (31): LCN2, MYH9, NAE1, MAPK1, KAT8, MAPK7, LRP6, MEF2B, XRCC1, MCM6, KDM1B, NCOA2, KLRF2, KAT6A, LDLR, LMO2, MICALL1, MITD1, LRRC4, KLRD1, NCOA1, MAX, KLRC1, MAPK14, MAPKAPK2, MAP2K5, MSL1, MMP10, MXD1, MORF4L1, KRIT1

Column: pone.0152929.s021.docx-0-NDNL2
Caption: if we include homo-oligomerization interactions that were not in our list of cancer genes (**S16 Table**)  282 Novel cancer genes.(DOCX)  Click here for additional data file
Genes (31): PNKP, PDHB, NSMCE1, PHF12, PLEC, PDCD6IP, PEX3, NTF4, POLR2G, NPPC, NGFR, NFATC2, NEDD4L, PEX5, PLXNB1, NTNG2, PRDX1, PEX19, NTRK2, NEDD4, NR3C1, PDK3, NPR3, PAIP2, NXF1, PDE6D, PDHA1, PAK1, POLR2D, PABPC1, NXT1

Column: pone.0152929.s021.docx-0-PRIM1
Caption: if we include homo-oligomerization interactions that were not in our list of cancer genes (**S16 Table**)  282 Novel cancer genes.(DOCX)  Click here for additional data file
Genes (31): RALB, RND1, PROC, RBSN, PRIM2, RPL4, RALBP1, RND3, PTPRZ1, RAB4A, RPS7, RGS16, RPS3, RAD18, PTPN13, RARA, PROCR, RAN, PVR, RNF2, RPS6KA1, RAP1B, RANBP1, RAMP2, RLN3, RPGR, PRMT5, ROCK1, RAPGEF6, RPL7, RAF1

Column: pone.0152929.s021.docx-0-S100A4
Caption: if we include homo-oligomerization interactions that were not in our list of cancer genes (**S16 Table**)  282 Novel cancer genes.(DOCX)  Click here for additional data file
Genes (31): SEC24A, TIMP1, SLAMF1, SFN, SRXN1, SNRPD2, SOCS2, TAL1, TAF12, SUMO1, SETD1B, SKP1, SERPINE1, SNUPN, SRPK1, TIMP3, TEK, TCF3, TLR1, SPIRE1, SEC23A, TGFB3, SRSF1, SCNN1A, SUMO2, SNRPF, SETD1A, SH2D1A, TIGIT, SCN5A, TAF4
